Paper: PMC9886283 (part 209 of 238)
Gene lists read by software from the paper's tables and supplementary files (Rummagene). Names were converted to human gene symbols, whatever the organism studied; row order is not kept.

Column: Table1.XLSX-target_module_dn_symbol-Unnamed_168
Caption: Click here for additional data file
Genes (2441): AAR2 ABCA3 ABCC4 ABCD3 ABCE1 ABCF1 ABCF2 ABCG4 ABHD10 ABHD3 ABI2 ABL1 ABLIM3 ABT1 ACADL ACADSB ACADVL ACBD3 ACD ACKR1 ACOT13 ACOT9 ACP6 ACTB ACTG2 ACTN1 ACTN3 ACTR2 ACTR8 ACVR2A ACYP1 ADAM11 ADAM19 ADAM30 ADAM9 ADAMTS6 ADCK2 ADD3 ADGRB2 ADGRE5 ADGRG1 ADGRL4 ADH1A ADI1 ADIPOR1 ADK ADM ADORA3 ADRA2A ADSL ADTRP AFDN AFG3L2 AGBL2 AGER AGFG1 AGGF1 AGO3 AGO4 AGPAT2 AGPAT4 AGPAT5 AGPS AHCY AHI1 AIFM1 AK1 AK2 AKAP10 AKAP3 AKAP7 AKAP9 AKR1A1 AKR1B1 AKR7A2 AKR7A3 ALAS1 ALDH18A1 ALDH9A1 ALDOA ALG3 ALG5 ALKBH1 ALOXE3 ALPK1 ALPK3 AMD1 AMOT AMPD1 AMZ2 ANAPC1 ANAPC2 ANGPT2 ANKMY1 ANKMY2 ANKRD2 ANKRD46 ANO2 ANP32A ANP32B ANP32E ANXA3 ANXA5 AOX1 AP1B1 AP1S1 AP3B2 AP3D1 AP4E1 APC2 APOL3 APOO APOOL APP APRT AREL1 ARF1 ARF3 ARFGEF1 ARFIP2 ARHGAP1 ARHGAP10 ARHGAP11A ARHGAP12 ARHGAP15 ARHGAP19 ARHGAP24 ARHGEF10 ARHGEF6 ARID4B ARL15 ARL2 ARL2BP ARL4C ARL6IP1 ARL6IP5 ARMCX4 ARMCX5 ARMCX6 ARMH3 ARNT2 ARPC5 ARPP19 ARPP21 ARSA ARSD ART4 ASAH1 ASB8 ASCC1 ASCC3 ASGR1 ASH1L ASH2L ASIC2 ASNSD1 ASPH ASPHD1 ASPM ASPN ASRGL1 ASS1 ATAD3A ATF1 ATF4 ATOSB ATP10A ATP11B ATP2B3 ATP5F1E ATP5MC1 ATP5MC2 ATP5ME ATP6V0A2 ATP6V0E1 ATP6V1D ATP6V1E1 ATP6V1H ATP8A2 ATR ATXN1 AURKA AURKAIP1 AURKB AVPI1 AXL AZGP1 AZI2 B2M B3GAT1 B4GALNT1 B4GALT3 B4GALT4 B4GALT7 B4GAT1 B9D1 BABAM1 BAD BAG1 BAG3 BAIAP3 BANF1 BARD1 BAZ1A BBIP1 BCAP31 BCAS1 BCLAF1 BDH1 BEGAIN BET1 BIRC5 BLCAP BLM BLNK BLTP3B BNC1 BOLA1 BOP1 BPGM BPNT2 BPTF BRAP BRCA1 BRD2 BRD8 BRWD1 BSN BTBD1 BTBD8 BTD BUB1 BUB3 BUD23 BZW1 C11orf24 C11orf58 C1GALT1 C1GALT1C1 C1QTNF1 C2CD5 C6orf62 C7 C8orf33 C9orf40 C9orf78 CA10 CA5B CAB39 CABYR CACNG2 CACNG3 CACTIN CADM3 CALCOCO2 CALCRL CALU CAMK1 CAMSAP2 CAP1 CAPN10 CAPN11 CAPN2 CAPZA1 CARD14 CARS2 CASC3 CASK CASKIN2 CASP5 CAT CBFB CBS CBX3 CBX5 CBX7 CBX8 CCDC170 CCDC57 CCDC81 CCDC86 CCKBR CCL11 CCL19 CCL22 CCN4 CCNA2 CCNB1 CCNB1IP1 CCNB2 CCND1 CCND3 CCNF CCNT1 CCP110 CCR5 CCRL2 CCT4 CCT5 CCT6A CCT7 CCT8 CD151 CD160 CD164 CD2 CD37 CD53 CD59 CD8A CDC123 CDC20 CDC25A CDC25B CDC25C CDC45 CDC7 CDCA8 CDH10 CDH11 CDH16 CDH8 CDH9 CDIP1 CDK1 CDK12 CDK19 CDK2 CDK4 CDK5R2 CDK5RAP3 CDKN3 CDT1 CEACAM1 CEBPB CELSR2 CEMIP2 CENPA CENPF CENPI CENPM CENPN CEP104 CEP162 CEP170 CEP192 CEP63 CETN3 CFAP20 CFAP45 CFAP46 CFAP69 CFDP1 CHCHD2 CHCHD3 CHD1 CHD4 CHD5 CHEK2 CHM CHMP1B CHMP4A CHMP7 CHP2 CHPF2 CHPT1 CHRDL1 CHRNA10 CHST3 CHST8 CIRBP CIRSR CITED2 CKAP4 CKAP5 CKS1B CLASRP CLCN4 CLDN5 CLEC2B CLEC5A CLEC7A CLIC1 CLINT1 CLIP2 CLIP3 CLOCK CLTB CLTC CLTCL1 CMA1 CMC2 CNDP2 CNKSR1 CNNM2 CNNM4 CNOT7 CNOT9 CNP CNPY2 CNR1 COASY COBL COG2 COG7 COL13A1 COL17A1 COL4A4 COL5A3 COL6A2 COL8A1 COL8A2 COL9A2 COMMD4 COPE COPG1 COPS3 COPS6 CORO1C CORO2B COTL1 COX10 COX15 COX5A COX7B COX8A CPLANE1 CPPED1 CPSF6 CPT2 CPTP CRABP2 CRCT1 CREB1 CREB5 CREBBP CRELD1 CRELD2 CRHR1 CRIPT CRISP3 CRK CRLF3 CRMP1 CROT CRTAM CRYM CRYZ CS CSE1L CSF1R CSGALNACT2 CSK CSNK1G2 CSNK2A2 CSRNP2 CST7 CTNNA1 CTNNB1 CTNNBIP1 CTNND1 CTPS1 CTRL CTSC CTSK CUBN CUL4B CUTA CUX2 CWF19L1 CXCL1 CXCL5 CYB5A CYB5R4 CYCS CYP20A1 CYP27B1 CYP2C18 CYP2D6 CYP39A1 CYP3A5 CYP51A1 CYREN CYRIB CYTH1 CYTH4 CYTIP DAG1 DAGLA DAPK3 DARS1 DAZAP1 DBF4B DBN1 DCAF1 DCAF10 DCHS1 DCLK2 DCLRE1A DCP1A DCP2 DCPS DCTD DCTN2 DCTN3 DCTN4 DCTN6 DCTPP1 DCUN1D1 DCUN1D4 DCX DCXR DDT DDX18 DDX23 DDX25 DDX39A DDX43 DDX46 DDX47 DDX50 DDX56 DECR2 DEGS1 DENND1B DENR DEPDC5 DERL2 DFFA DGKQ DGUOK DHCR7 DHDDS DHODH DHRS11 DHX15 DIPK1A DIPK2B DKC1 DLD DLGAP5 DLX5 DMAC2 DMAC2L DNA2 DNAAF1 DNAI2 DNAI7 DNAJA2 DNAJA3 DNAJC11 DNAJC17 DNAJC2 DNAJC28 DNALI1 DNM2 DNMT3A DNMT3B DNTTIP2 DOC2A DOCK10 DOK2 DOK3 DOK4 DPAGT1 DPEP2 DPF1 DPF2 DPH2 DPM3 DPYD DPYSL3 DSC3 DSG1 DSG3 DTL DTX4 DUSP11 DUSP12 DUSP5 DVL3 DYNC1H1 DYNC1I1 DYNC2H1 DYNLL1 DYNLRB1 DYNLT3 E2F6 EBP ECHS1 ECI2 EDAR EDC3 EDEM2 EDF1 EDNRA EEA1 EED EEF1A1 EEF1AKMT3 EEF1B2 EEF1D EEIG1 EFCAB14 EFHC1 EFNA4 EFNB1 EFNB3 EGFR EGLN3 EHBP1 EHD1 EIF1B EIF2S2 EIF3B EIF3F EIF3I EIF3J EIF4A3 EIF4EBP1 EIF4G1 EIF5 ELAPOR1 ELK4 ELMO3 ELOA ELOVL6 ELP1 EMC3 EMC7 EMC8 EMC9 EMD EMID1 EML1 EMP2 EMP3 EMSY EMX2 ENAH ENDOG ENO3 ENPP4 ENTPD6 ENTPD7 ENTR1 ENTREP2 EPB41L4A EPHA2 EPHA4 EPHX1 EPN3 EPPK1 EPS8 EPS8L1 ERBB4 ERG28 ERGIC3 ERI2 ERN1 ERO1A ERO1B ERP29 ESD ETV3 ETV7 EVPL EXOC1 EXOC3 EXOSC4 EXOSC8 EXOSC9 EXT1 EYA3 EZH2 EZR F8 FAIM2 FAM107A FAM117A FAM131B FAM13A FAM149A FAM162A FAM216A FAM32A FANCC FANCE FANCG FANCI FASN FBLN1 FBN1 FBXL15 FBXL4 FBXL7 FBXO3 FBXO41 FBXO42 FBXO46 FBXO5 FBXO9 FCGR2A FCGR2C FCMR FCN1 FCN3 FCRL2 FDFT1 FDPS FDX1 FEN1 FERMT2 FGD1 FGF12 FGF5 FH FHL1 FHL2 FHOD3 FICD FIS1 FKBP10 FKBP8 FKRP FLOT2 FMO3 FN1 FN3KRP FNDC3A FNTA FOLR2 FOXC1 FOXD2 FOXE1 FOXJ2 FOXN1 FOXO3 FOXO4 FPR1 FPR3 FRAT2 FRG1 FRMPD1 FRY FRYL FRZB FSTL1 FTL FUS FUT1 FUT3 FUT9 FXN FXYD7 FZD4 FZD9 GAA GABPB1 GABRA4 GAD2 GADD45A GADD45GIP1 GAGE1 GALC GALE GALK2 GALNS GAP43 GAPVD1 GBE1 GBF1 GBP2 GBX2 GCC2 GDAP1 GDF10 GDI2 GDPD2 GEMIN6 GET1 GFAP GFPT1 GFUS GGCT GINS2 GIPC1 GIT1 GJA5 GJC2 GLB1 GLG1 GLRX GLRX3 GLT8D1 GMDS GMPR2 GNAI2 GNAI3 GNAO1 GNAZ GNB5 GNG10 GNG12 GNG5 GNG7 GNL2 GNLY GNPDA1 GNS GOLGA5 GOLPH3 GOLPH3L GPALPP1 GPBP1L1 GPD1L GPI GPN3 GPNMB GPR132 GPR137B GPR22 GPR3 GPR63 GPS1 GPX4 GRAMD1B GRAP GRB10 GRB14 GRB2 GRB7 GREB1 GRIK1 GRIK4 GRN GRSF1 GSDMB GSK3B GSPT1 GSS GSTK1 GTF2H1 GTF2H4 GTF2H5 GTF3C3 GTPBP4 GTPBP8 GYG1 GYS1 H1-2 H2AC13 H2AJ H2BC11 H2BC12 H2BC21 H3-3B HACD2 HACD3 HADH HAT1 HAUS6 HAX1 HBQ1 HCN2 HDAC11 HDAC2 HDAC5 HDAC6 HECTD3 HELZ HEPH HERC4 HERC5 HIC1 HILPDA HIPK1 HJURP HK1 HK2 HLA-DOA HLA-F HLCS HLTF HMG20B HMGB1 HMGCR HMGN2 HMMR HNRNPA1 HNRNPA2B1 HNRNPH1 HNRNPUL1 HOOK2 HOPX HOXA10 HOXA2 HOXB9 HOXC5 HOXC6 HPF1 HPSE HRAS HRC HRH3 HRK HS1BP3 HS6ST1 HSBP1 HSD17B11 HSD17B3 HSD17B6 HSD17B7 HSP90AA1 HSP90AB1 HSPA14 HSPA1A HSPA1L HSPA6 HSPB8 HSPBP1 HSPD1 HSPH1 HTR1E HTRA2 HYAL1 HYI IARS2 IBTK ICAM4 ICAM5 ICMT ID1 ID4 IDH1 IDH2 IDH3B IDI1 IER2 IER3 IFIT5 IFNAR1 IFRD2 IFT20 IGBP1 IGF2R IGFBP4 IGFBP6 IKBKB IL10 IL10RA IL15RA IL17B IL6 IL7 IMP3 IMPA1 IMPA2 IMPDH1 IMPDH2 INHBA INPP1 INPP4A INPP5A INPP5B INPP5K INSIG1 INSR INTS7 IQGAP2 IQSEC1 IQSEC2 IQSEC3 IRAK1 IRF1 IRF2 IRF6 IRF9 IRX5 ISCU ISG20 ISLR ISOC1 ISOC2 ITGA2 ITGA5 ITGA7 ITGA8 ITGA9 ITGAE ITGB1BP1 ITGB1BP2 ITGB3BP ITGB5 ITGB7 ITGBL1 ITM2B ITPR3 JADE3 JAG1 JAM3 JARID2 JHY JMJD6 JPH2 JPT1 JTB KANK3 KARS1 KAT5 KAT6A KATNA1 KATNB1 KATNBL1 KAZALD1 KAZN KCNA1 KCNB1 KCNC4 KCND1 KCNG1 KCNH6 KCNK7 KCNMA1 KCNMB1 KCNMB3 KCNN3 KCTD13 KCTD14 KCTD20 KDELR3 KDM2A KDM4B KDM4D KDM6B KDR KEAP1 KHDC4 KHDRBS1 KIAA0319 KIF11 KIF18B KIF1C KIF20A KIF21B KIF4A KIFC3 KIRREL1 KLF2 KLF8 KLHDC2 KNTC1 KPNA2 KPNA6 KPNB1 KRCC1 KRIT1 KRT10 KRT18 KRT7 KRT75 KTN1 L3MBTL1 LAMA4 LAMP1 LANCL2 LAP3 LARP4 LARS1 LBP LBR LCOR LDHB LDLRAD4 LDOC1 LGALS1 LGALS4 LGALS9 LGI1 LHCGR LHFPL2 LIF LILRB5 LIMA1 LIMS1 LIN37 LIN7B LMAN1 LMAN2 LMCD1 LMTK2 LONP1 LOXL2 LPAR3 LPAR6 LPGAT1 LRBA LRIG2 LRP10 LRP2 LRP6 LRPAP1 LRPPRC LRRC32 LRRC41 LRRC59 LRRK1 LRRN2 LSAMP LSM2 LSM3 LSM5 LTBP3 LTBP4 LUC7L3 LY75 LY86 LYL1 LYPD3 LZTFL1 LZTR1 MACF1 MADCAM1 MADD MAFF MAFG MAGED1 MAGEL2 MAGOHB MAK16 MAN2B1 MAN2C1 MANSC1 MAP2K2 MAP2K3 MAP3K2 MAP3K7CL MAP4K3 MAP6D1 MAPK1IP1L MAPK6 MAPK8IP2 MAPK8IP3 MAPK9 MAPKAP1 MAPKAPK2 MARCKSL1 MARCO MARK1 MAST3 MAT2B MATN1 MAX MBOAT7 MBP MBTPS1 MC4R MCF2L MCM10 MCM2 MCM3 MCM5 MCM6 MCTS1 MDFIC MDH1 MDH2 MDN1 ME2 MECP2 MED1 MED24 MED27 MED4 MED7 MED9 MEF2A MEGF6 MEIS2 MEST MET METAP1 METRN METTL13 METTL17 METTL9 MFN2 MFSD1 MGAT2 MGAT3 MGAT4A MGRN1 MGST2 MIA3 MICB MICU1 MIF MINDY2 MINK1 MIS18A MIS18BP1 MKRN2 MLEC MLF1 MLXIPL MMACHC MMP1 MMP16 MOCS1 MOSPD1 MPC1 MPDZ MPHOSPH9 MPPED1 MPRIP MPZL1 MPZL2 MRFAP1L1 MRGBP MRPL12 MRPL17 MRPL19 MRPL20 MRPL22 MRPL23 MRPL3 MRPL33 MRPL42 MRPL58 MRPS11 MRPS2 MRPS30 MRPS7 MSRB1 MSRB2 MSX1 MT3 MTA1 MTCH2 MTCL2 MTHFD1 MTHFD2 MTHFS MTHFSD MTMR11 MTMR3 MTMR4 MTR MTREX MTRR MTSS2 MUL1 MXD4 MYBL2 MYC MYL6 MYLIP MYO16 MYO9A MYOM2 MYOZ1 MYRF MZB1 MZT2A NAA15 NAA16 NAA50 NAAA NAB1 NAB2 NABP1 NACAD NALF1 NALF2 NAP1L3 NBAS NCAPG NCAPG2 NCK2 NCOA4 NCOA6 NCSTN NDUFA1 NDUFA10 NDUFAF3 NDUFB11 NDUFB6 NDUFB7 NDUFC1 NDUFS6 NEB NECAB3 NECAP2 NEDD4 NEIL3 NEK9 NELFB NEMP1 NENF NET1 NEU1 NEU3 NEUROD6 NF2 NFIC NFKBIL1 NGRN NHERF2 NHLH1 NHP2 NIPA2 NIPAL3 NIPSNAP1 NIT1 NLRP3 NMB NMD3 NME4 NME6 NMNAT2 NMT1 NNT NOAZFP NOC2L NOL12 NOP56 NOSIP NOTCH3 NOVA2 NOX4 NPC1 NPDC1 NPEPL1 NPL NPLOC4 NPM3 NQO2 NR2F2 NR2F6 NR4A3 NRDE2 NREP NRXN2 NRXN3 NSD3 NSDHL NSMCE4A NT5DC2 NT5E NTAN1 NTF3 NUCKS1 NUDCD3 NUP188 NUP205 NUP37 NUP50 NUP85 NUP88 NUP93 NUP98 NUSAP1 NXF1 NXPE3 NXPH4 OASL OAZ2 ODR4 OGFOD3 OGFRL1 OGG1 OIP5 OLA1 OLR1 OMD OMG OPA1 OPLAH OPN3 OPRL1 OR10H3 OR12D3 ORC2 ORC3 ORM1 OS9 OSBPL10 OSBPL9 OSTF1 OVOL1 OVOL2 OXSM P2RX1 P3H2 P3H3 P3H4 PABPC1 PACC1 PAFAH1B1 PAFAH1B3 PAFAH2 PAICS PAIP2B PALLD PAM16 PANX1 PAPOLG PARN PARP1 PARP8 PATJ PATZ1 PBK PBX3 PCBD1 PCBP1 PCBP3 PCBP4 PCCB PCDH1 PCDH7 PCGF3 PCK2 PCLAF PCM1 PCMT1 PCNA PCNX1 PCSK2 PCYT2 PDAP1 PDCD11 PDE2A PDE3B PDE5A PDE9A PDGFC PDHX PDK1 PDK3 PDPR PDS5A PDSS1 PDZD8 PEA15 PEBP1 PEG10 PEMT PEPD PES1 PEX10 PEX16 PEX3 PFAS PFKFB1 PFKFB2 PFN1 PGAP2 PGAP3 PGAP4 PGBD5 PGF PGGT1B PGM1 PGPEP1 PGRMC1 PHACTR4 PHB1 PHC3 PHF20L1 PHGDH PHLDA2 PHLDA3 PI4KB PIAS2 PIAS4 PIEZO1 PIGB PIGH PIGK PIGL PIGO PIK3C2B PIK3C2G PIK3IP1 PIK3R5 PIP4K2B PIP4K2C PIP5K1A PIR PITPNM1 PITRM1 PKD2 PKIA PKIG PKN1 PLA2G4A PLA2R1 PLAC8 PLCB3 PLCB4 PLCD1 PLCL1 PLCXD1 PLD3 PLEK PLEKHB1 PLEKHB2 PLEKHG6 PLEKHH3 PLEKHM2 PLEKHO1 PLIN2 PLK1 PLLP PLOD1 PLPBP PLVAP PLXNA3 PLXNB2 PMPCA PMPCB PNKP PNMA1 PNMT PNN PODXL2 POFUT1 POLA1 POLA2 POLE2 POLH POLI POLQ POLR1E POLR2C POLR2D POLR2E POLR2I POLR2J POLR2K POLR2L POLR3C POLR3E POLR3K PON3 POP1 POP5 PORCN POU3F1 POU3F2 PPA1 PPA2 PPARA PPAT PPIA PPIB PPIE PPIF PPIH PPM1B PPM1H PPOX PPP1CA PPP1CC PPP1R12B PPP1R16B PPP1R26 PPP1R37 PPP1R8 PPP2R2A PPP2R3A PPP2R3C PPP2R5B PPP4R2 PPP6R1 PPRC1 PRAF2 PRC1 PRCP PRDM1 PRDM4 PRDX1 PRDX4 PRELP PREP PRG4 PRKACA PRKAG1 PRKAR1B PRKAR2A PRKCD PRKCSH PRKDC PRKG1 PRLR PRMT1 PRODH2 PROM1 PRORP PRPF19 PRPF6 PRPSAP2 PRR3 PRR36 PRR5 PSIP1 PSMA3 PSMA4 PSMA5 PSMA7 PSMB3 PSMB4 PSMB6 PSMB8 PSMC2 PSMC3IP PSMD11 PSMD4 PSMD8 PSMD9 PSME1 PSME2 PSME3 PSMG1 PSMG2 PTDSS1 PTGES3 PTGIR PTGS1 PTN PTOV1 PTP4A1 PTPA PTPN12 PTPN13 PTPN14 PTPN2 PTPN22 PTPRC PTPRF PTPRH PTPRK PTPRN PTPRN2 PTPRO PTPRU PTS PTX3 PUM1 PURA PUS7 PWP1 PWP2 PXDN PXMP2 PYCR1 PYGL PYROXD1 QRSL1 RAB11FIP5 RAB1B RAB20 RAB26 RAB38 RAB6B RABEPK RABGAP1 RAC1 RAC2 RACK1 RAD17 RAD21 RAD54B RAD54L RAE1 RAF1 RAI14 RALGPS2 RAN RANBP1 RANBP6 RAPGEF3 RAPGEF5 RARG RASA3 RASGRF1 RASL10A RASL12 RASSF7 RBBP4 RBM10 RBM15 RBM19 RBM25 RBM3 RBM34 RBM5 RBM8A RBPJ RBPMS RC3H2 RCN1 RCOR1 RECQL4 REEP5 RELN RER1 RERE REST RETREG1 RETREG2 REXO2 RFC2 RFC3 RFNG RFWD3 RFX3 RFX7 RFXANK RFXAP RGCC RGS17 RGS9 RHBDD3 RHBDF2 RHEB RHOA RHOBTB1 RHOC RHOD RHOQ RHOT2 RIC3 RIC8A RIMS1 RIPK4 RIT1 RNASEH2A RNASET2 RND3 RNF10 RNF122 RNF13 RNF14 RNF141 RNF187 RNF2 RNF208 RNF216 RNF5 RNF7 RNF8 RNFT2 RNH1 RNPEP ROBO4 ROCK1 RP2 RPGRIP1L RPIA RPL10A RPL11 RPL14 RPL15 RPL19 RPL22 RPL23A RPL27 RPL27A RPL28 RPL29 RPL3 RPL32 RPL34 RPL35A RPL36 RPL36AL RPL37 RPL37A RPL39L RPL41 RPL6 RPL7 RPL7A RPLP0 RPN2 RPP40 RPS19 RPS2 RPS21 RPS23 RPS27 RPS27L RPS3 RPS4X RPS4Y1 RPS6 RPS6KA1 RPS6KA3 RPS6KA5 RPS8 RPS9 RRAGA RRBP1 RRP15 RRP1B RRP7A RRP9 RSRC2 RTCB RTL8A RTN1 RUNDC3B RUNX2 RUSC2 RUSF1 RUVBL1 RXRA S100A10 S100A13 S100A6 S100A8 S1PR5 SAC3D1 SACM1L SACS SAMD4A SAP130 SAP30 SARAF SARDH SART1 SAV1 SCAMP2 SCGB1D2 SCN1B SCNN1D SCRN1 SCRN3 SDC1 SDC3 SDF2L1 SDHB SDR39U1 SEC11A SEC13 SEC16A SEC23IP SEC24B SEC31A SEC61A1 SEC61G SECISBP2L SEH1L SEL1L3 SELENBP1 SELENOT SELENOW SEMA3B SEMA4D SEMA4F SEPHS1 SEPHS2 SERBP1 SERGEF SERPINA5 SERPINB13 SERPINB3 SERPINH1 SERTAD2 SERTAD3 SESN1 SET SETBP1 SETD2 SETDB1 SF3A1 SF3A2 SF3B3 SF3B5 SFPQ SFRP1 SFRP4 SFRP5 SFXN1 SFXN3 SGCA SGCB SGK1 SGSM2 SH2D3A SH2D4A SH3BGRL SH3BGRL3 SH3BP1 SH3BP2 SH3GL2 SH3GLB2 SH3PXD2A SHB SHCBP1 SHISAL1 SHMT2 SHQ1 SIGIRR SIGLEC7 SIGLEC8 SIK1 SIN3B SIRT2 SIRT4 SIT1 SIVA1 SKP1 SLBP SLC12A5 SLC12A9 SLC14A2 SLC15A3 SLC16A3 SLC1A1 SLC20A2 SLC22A17 SLC25A15 SLC25A24 SLC25A3 SLC25A4 SLC25A5 SLC25A6 SLC26A6 SLC29A2 SLC2A11 SLC2A9 SLC30A5 SLC30A9 SLC33A1 SLC35B1 SLC35D2 SLC38A7 SLC44A4 SLC4A3 SLC50A1 SLC61A1 SLC68A1 SLC6A13 SLC6A15 SLC6A6 SLC6A8 SLC7A1 SLC7A4 SLC7A5 SLC7A6 SLC7A8 SLC8A2 SLC9A2 SLC9A7 SLC9D1 SLCO4A1 SLF2 SLIRP SLIT1 SLK SLPI SMAD2 SMAGP SMARCA1 SMARCA4 SMARCC2 SMARCE1 SMC2 SMC4 SMG9 SMNDC1 SMURF2 SNAPC1 SNCB SNCG SNED1 SNF8 SNRNP25 SNRNP35 SNRPA SNRPA1 SNRPB2 SNRPC SNRPD1 SNRPD2 SNRPE SNRPF SNRPG SNW1 SNX1 SNX11 SNX5 SOAT1 SOD1 SOD2 SON SORBS1 SOS2 SOX10 SOX12 SOX15 SOX4 SP140 SPACA9 SPAG1 SPAG5 SPARCL1 SPART SPATA20 SPATA7 SPCS1 SPCS3 SPI1 SPOCK1 SPOCK2 SPOCK3 SPON1 SPON2 SPR SPRED2 SPX SQSTM1 SRBD1 SRCAP SRD5A1 SREK1 SREK1IP1 SRF SRI SRM SRP54 SRPRB SRPX SRR SRRD SRRT SRSF7 SSBP1 SSPN SSR2 SSR3 SSRP1 ST18 ST8SIA3 STAC STAMBP STAP2 STC2 STEAP3 STK11 STK39 STMN1 STOM STON1 STRN3 STUB1 STX17 STX7 STXBP1 STXBP3 STXBP5L SUCLG1 SUCLG2 SUGCT SUMO3 SUN2 SUPT16H SUPT20H SUPT7L SUPV3L1 SURF1 SUV39H1 SVEP1 SVIL SYDE1 SYMPK SYNCRIP SYNGR1 SYPL1 TAB2 TAC3 TACC1 TACC2 TACC3 TADA3 TAF10 TAF1B TAF1C TAF1D TAF6L TALDO1 TARBP2 TAS2R16 TASL TATDN2 TBC1D13 TBC1D15 TBC1D16 TBC1D22A TBC1D2B TBC1D5 TBC1D9B TBKBP1 TBPL1 TBR1 TBX21 TBX5 TCAF1 TCEA1 TCEAL2 TCF12 TCF7L2 TCL1A TCN1 TEAD1 TEAD4 TEDC2 TEF TENT4A TERF1 TERF2IP TES TESC TESK1 TEX14 TFCP2 TFIP11 TFPI TGFB3 TGFBI TGFBRAP1 TGIF2 THAP1 THAP10 THAP11 THAP3 THAP7 THBS1 THOC6 THOC7 THY1 TIMELESS TIMM8A TIMM8B TIPIN TK1 TKT TLCD3A TLE1 TLR1 TM2D1 TM4SF1 TM4SF5 TMCO1 TMED10 TMED5 TMEM109 TMEM11 TMEM131L TMEM140 TMEM158 TMEM160 TMEM165 TMEM177 TMEM214 TMEM222 TMEM223 TMEM260 TMEM35A TMEM50A TMEM51 TMEM63A TMEM8B TMEM97 TMEM9B TMOD2 TMSB10 TMX1 TMX4 TNFAIP1 TNFRSF12A TNFRSF25 TNFSF12 TNFSF9 TNK1 TNN TNNI3K TNNT1 TNNT3 TNPO2 TNPO3 TNRC6B TOLLIP TOM1L1 TOMM34 TOMM70 TOP1 TOP6BL TOR1AIP1 TOX3 TP53I3 TP73 TPGS2 TPI1 TPM1 TPM4 TPO TPPP TPRKB TPST1 TPST2 TRAK2 TRAM1 TRAP1 TRAPPC11 TRAPPC3 TRAPPC4 TREX2 TRIAP1 TRIB3 TRIM13 TRIM14 TRIM15 TRIM2 TRIM22 TRIM28 TRIM31 TRIM32 TRIM36 TRIM37 TRIM46 TRIM52 TRIP4 TRIP6 TRMO TRMT11 TRMT61B TRPC6 TRPM2 TRPS1 TSC22D2 TSEN2 TSEN34 TSG101 TSKU TSN TSNAXIP1 TSPAN14 TSPAN32 TSPAN4 TSPAN5 TSPYL1 TSR1 TST TTC1 TTC22 TTC23 TTC4 TTK TTLL5 TTLL7 TTPAL TUBA1A TUBA1B TUBA4A TUBB TUBB3 TUBB4A TUBB4B TUBG1 TUFT1 TULP3 TWF2 TWIST1 TXLNA TXNL4A TXNL4B TXNRD1 TXNRD2 U2AF2 U2SURP UAP1 UBA2 UBAP2 UBAP2L UBE2C UBE2D1 UBE2E1 UBE2M UBE2S UBE2Z UBE4B UBL3 UBR2 UBXN1 UBXN6 UCKL1 UGDH UGT8 UMPS UNC119 UNC119B UNC13A UNC5C UPB1 UPF1 UQCR10 UQCR11 UQCRC1 UQCRC2 UQCRFS1 URI1 URM1 USH1C USP13 USP15 USP21 USP27X USP48 USP7 UTP20 UTP6 UVRAG UXT VAPA VARS1 VAT1 VBP1 VCAN VCP VCPIP1 VDAC1 VDAC2 VEGFB VGLL4 VIPAS39 VPS13C VPS13D VPS16 VPS26A VPS37C VPS39 VPS4A VPS72 VRK2 VSIG4 VTN VWA1 WAPL WASF3 WASHC3 WASHC4 WASHC5 WBP11 WDR12 WDR41 WDR43 WDR44 WDR82 WDR91 WEE1 WHR1 WIPF2 WNT4 WNT5B WNT6 XAF1 XBP1 XDH XRCC5 YBX1 YIPF3 YJU2B YTHDF2 YWHAB YWHAE ZBED8 ZBP1 ZBTB11 ZBTB22 ZBTB32 ZBTB43 ZBTB5 ZC3H13 ZDHHC4 ZDHHC6 ZER1 ZFHX2 ZFP36 ZFP64 ZFYVE26 ZMPSTE24 ZNF106 ZNF112 ZNF133 ZNF136 ZNF142 ZNF154 ZNF165 ZNF175 ZNF180 ZNF184 ZNF219 ZNF224 ZNF225 ZNF234 ZNF235 ZNF250 ZNF254 ZNF268 ZNF33B ZNF350 ZNF385D ZNF408 ZNF428 ZNF440 ZNF442 ZNF444 ZNF45 ZNF451 ZNF484 ZNF500 ZNF550 ZNF551 ZNF557 ZNF609 ZNF623 ZNF688 ZNF696 ZNF7 ZNF711 ZNF862 ZNHIT3 ZNHIT6 ZNRD2 ZSCAN5A ZWINT ZYX
